Paper: PMC6986718
Source: Rummagene, which extracts columns of genes from supplementary tables. Genes are given as human symbols even where the study used another organism, and not in the table's order.

Column: pone.0227861.s002.xlsx-Hoja1-S2_Table_RNA-Seq_and_qPCR_differential_expression_results_and_correlation_coefficient_r_between_the_two_used_methodologies; pone.0227861.s001.xlsx-Hoja1-S1_Table_Gene_information_primer_pairs_and_efficiency_of_genes_used_for_quantitative_real-time_PCR_validation
Caption: **S2 Table**  Correlation between RNA sequencing and quantitative PCR.(XLSX)  Click here for additional data file
Genes (7): PPARG TRIM63 ADIPOQ FOS INSR PLIN1 APOE

Column: pone.0227861.s003.xlsx-Hoja1-Unnamed_1
Caption: **S3 Table**  Genes differentially expressed between Iberian and crossbred fetuses (q-value ≤ 0.05 and fold-change ≥ 1.3).(XLSX)  Click here for additional data file
Genes (465): SLC4A1 OPRL1 BIN2 MYOC HK2 THRSP LRRC2 KLF9 SLC25A25 MAP3K9 PATJ RBM20 REXO2 CD300C LYVE1 STAC2 IRAK3 ID2 DGAT2 MEF2A NDRG1 MYLK2 RGS1 CTIF HR NOCT EFEMP1 RET AASS RNF157 C1QTNF6 WNT10B FAM174B NELL2 KCNH2 MYRF GJC2 BAHD1 PIM3 NRN1 ISYNA1 AHSP SLC16A6 PPARD ABCC8 DDIT4 SCUBE1 OSBPL6 KIT CACNG5 NT5DC3 PPFIBP2 NFATC1 NR4A3 CAMTA1 SLC2A5 BAIAP2 ALPK3 ADIPOQ LGALS12 PPFIA4 CPED1 FAM149A RAP1GAP2 TMCC2 FCN2 XPNPEP2 SERPINF1 CHST2 ABCG1 NFASC KDM3A ZBTB16 CKB CACNA1H SLC6A4 RBFOX1 NPPC RILPL1 CACNG1 NGF TRARG1 SUN2 C11orf87 TMEM140 ARHGAP10 TENT5A FBXO32 UCP3 PLIN3 ITGBL1 MTCL1 S100A6 KLF11 SQSTM1 HAS1 FGF9 TCP11L2 H2BC21 TNIP1 MCF2L2 LY86 PKNOX2 BCL6 CACNA1S PPARA TOPAZ1 OGA IFT122 PPP1R3C CTSV PAPPA2 GPR157 TMEM150C IRX5 SCN4A IFI30 TRIM63 SYNDIG1 ULK1 MAP3K14 BNIP3 CDK18 DAPP1 IGFN1 SHOX2 GPCPD1 MRGPRF PLXDC1 DLX4 PATL1 SBSPON LMOD1 ABCA9 ZFP36L1 SEZ6L BSN ADPRHL1 OSM PTAFR MICU1 VCAM1 ST3GAL4 SHISAL2A GRID2IP KY SELL KCTD12 FOSL2 LGALS3 AGT FAM78B ADAMTS18 SCARB2 CCL2 ADRB2 CDH1 TUBB3 SLC7A5 APOE SLC16A9 KLHL38 THRB NFKBIA S100A10 IGSF10 GTF2IRD1 RTN4RL2 DUSP26 DNAJB6 PFKFB3 MARCHF11 PAQR7 KCNC1 UBALD2 RAPGEFL1 INSRR BARX2 GFRA2 CX3CR1 RORC WNT9A BCL3 GADD45B LEPR ADAMTS19 MGST1 TMEM52 SMIM3 TUFT1 CYP2S1 KLHL30 B3GNT7 SFRP4 KLHL21 INSR GADD45A PEG3 KCNS1 LOXL4 ARSL CERS6 NRSN1 ABHD15 GNG4 KPNA3 SYNE3 PDE4C NPR3 PACS1 LEP FOXO6 MTURN EGLN3 CYBA NKX3-2 APOA1 JMY NUDT14 CD248 NEGR1 COQ8A MFNG JAG2 WDTC1 AVPR1A SF3A1 CHST8 IRS2 BMF GPRC5C ST6GALNAC4 CBFA2T3 SFRP1 TIMD4 PAEP MOB2 SGK2 MAL2 NDRG2 CYP26B1 NUAK2 CAPN6 RGS2 PRIMA1 GRB10 IFRD1 ZFAND5 RXFP2 LIX1 SCML4 LSAMP CCDC187 LUM ABHD4 S100A4 IL4R TBX3 CRISPLD2 PLIN1 IL6R MYMK ADRB1 CPXM1 VEGFA FOXO1 RNF212 SAMD12 PDE1A FAM110B PNPLA3 GNA14 SIAH2 CEBPA NCAM1 ARRDC2 MAFF ID3 DTX1 MAMLD1 PTER GDF10 EYA4 TPO ASB16 CEP85 ROCK2 CIDEC GADD45G PMP22 BDH1 KLF10 APOD PRND A4GALT PDXK SCN3B FOS TMEM40 CCL21 PTGS2 STMN2 CHRDL2 HOXC10 RETREG1 RGS16 CDH15 OSBPL5 DDI2 IGF1R PFKL GABARAPL1 PTPN3 SLC25A23 PLOD1 GFRA3 BAALC ZER1 FABP4 CXCL14 RCN1 ALDH3B2 STC2 OPLAH SHROOM3 FYCO1 IL33 KAZALD1 SPP1 CCL24 CALCOCO1 C1QTNF2 RNF19B ACVRL1 BTNL9 RLF SRPX MTSS2 FGFR2 MAOB F5 ZNF648 MAPRE3 STC1 F13A1 MTUS2 CGNL1 OTULINL GRIN3A LDHA FOXO3 NTRK2 KCTD7 ANXA1 TMEM107 MFAP5 PDE4D H4C4 ABCA6 CADM2 NPL VAT1L ICAM1 ADM TMEM179 PTX3 ASB5 PER1 ALX3 CAVIN3 FNIP1 PDK4 NXPH4 THSD7B ERFE KLF15 ZNF395 PPARG CMIP ZFYVE28 HBEGF SLC43A2 PARM1 ACKR3 TMEM132E P4HA1 BHLHE40 WIPF3 DKK2 ANKRD33B WNK2 ADAM23 CCN1 PTN CHRNA1 DIRAS2 RGL1 WFS1 TIMP4 PWWP2B BEND6 DLG2 CCDC160 ABCA13 XCR1 IBSP BHLHE41 BCAR1 CSDC2 DDAH1 TWIST1 TKTL1 SLPI KCNN3 SSH2 AKAP6 RIF1 PCK1 GPX1 PLEKHF1 MYCT1 CD22 TWIST2 COL11A2 ANKRD1 CREM TMEM86A ALAS2 TSPAN13 TNFAIP3 SLC22A3 CPZ SLC2A4 RBM38 TGM2 BCR EIF4EBP1 MXI1 SH3BP2 MYOD1 RAMP1 C3 LIMS2 LMX1A TSC22D3 VWF CCNG2 ETS2 NFKBIZ SLC43A1 FRMPD3 SPIDR NR4A1 HBB FRMD1 MATN4 SIX4 TEC PPARGC1A SLC15A4 PFKFB4 TPBG TMEM121 HIF3A OPTN

Column: pone.0227861.s011.xlsx-Hoja1-Unnamed_1
Caption: **S11 Table**  Genes differentially expressed between female and male Iberian and crossbred fetuses (q-value ≤ 0.05 and fold-change ≥ 1.3).(XLSX)  Click here for additional data file
Genes (33): SLC4A1 ECRG4 AHSG SIM1 COL9A2 CHST2 NRGN DMTN DDX3Y BSN FETUB KDM6A TNFRSF12A CLIP4 TTR SERPINC1 UTY WIF1 AHSP ITIH2 HBB ANKRD1 SNORC MMP13 ALAS2 CNMD TUBB3 DIRAS2 IRF4 STMN2 EIF1AY MATN1 TF

Column: pone.0227861.s007.xlsx-Hoja1-Unnamed_1
Caption: **S7 Table**  Genes differentially expressed between LBW and HBW fetuses with Iberian or crossbred genotypes (q-value ≤ 0.05 and fold-change ≥ 1.3).LBW = low body weight fetuses, HBW = high body weight fetuses, IBxIB = Iberian genotype, IBxLW = crossbred (Iberian x Large White).(XLSX)  Click here for additional data file
Genes (62): ALAS2 NFIL3 GABARAPL1 PCK1 PNPLA3 PAQR7 GADD45A ADIPOQ MATN4 AHSP CIDEC CEBPA LPL APOD VCAM1 IGFN1 PRSS35 COL9A2 C4A STMN2 CEBPB NUPR1 PLIN1 TRARG1 ECRG4 MATN1 F13A1 COL11A1 COL11A2 MGP SLC4A1 STC1 MMP13 TUBB3 NR4A1 GADD45B ITGBL1 S100A12 RBM38 NOCT CPXM2 ANKRD1 MYH4 NELL2 BSN THRSP FOS PIM3 MAFF ISG15 ADM CNMD USP16 PER1 THBS2 EIF4EBP1 CD163 HBB TUFT1 DGAT2 ADAMTS18 FRMD1
